Paper: PMC10908027 (part 1 of 3)
Source: Rummagene, which extracts columns of genes from supplementary tables. Genes are given as human symbols even where the study used another organism, and not in the table's order.

Column: 12967_2024_5040_MOESM2_ESM.xlsx-Table_S3-Cluster_2
Genes (1572): MEIKIN, ARID3B, NAV2, MBOAT1, AK2, NAXE, NT5C1A, ANKRD7, ARRB1, OR5H14, CECR2, C22orf31, IL2RA, FCAR, GALNT11, KLF9, PDE4D, SYN3, EDN3, STXBP1, CDPF1, ETV3, DEFB136, MPEG1, STPG2, MCOLN3, SORL1, SHISAL2B, ART3, FAM222B, POP1, POTEJ, FOXI1, PGP, ZCCHC17, BDH2, MYEOV, ANKRD61, CCT4, FAXC, MAP2K6, ACAT2, GATA1, RPS6KL1, IL1R2, FSAF1, SLC45A2, SLC16A6, LRRC19, FABP5, TRMT6, GIPR, TMPRSS5, RRP1B, AQP4, GAS7, SORCS1, TMEM186, MIMS2, SHANK1, NDUFAF8, EPB41L3, TTPA, BEND2, LRRC53, ASB4, HSD17B3, NDUFA5, OR2L8, CSAG3, POLR3G, UFSP1, FYCO1, MTUS1, SPRTN, PROM1, COX5B, SVIP, ATP7B, GEMIN6, MXI1, VXN, CXorf58, RASSF3, DARS2, GOT1L1, ARHGEF16, PNLIPRP3, MARS2, SPIRE2, CER1, SETDB2, APOC1, CHCHD6, MMEL1, SP8, LRRC55, PI15, ASB9, UROC1, CD6, OR4K1, BCAN, AMZ2, GIMAP6, PROZ, NRN1L, KCNK15, HSD17B11, TXK, IGFALS, TTYH2, GRIN3B, GARIN2, MMAB, SLC18A3, MANEAL, RAC3, OR2T29, TMEM88, C12orf76, UCP3, KIF9, RHOXF1, TRMT10C, ABCB4, FREM1, B3GALT1, TYRP1, CNTNAP4, PDE1B, BRSK2, CPS1, TACR2, RNASE7, ATP6V1E2, SLC44A3, CHL1, GPM6B, ZCCHC2, SHC4, ERVFRD-1, PRCD, BIN3, BMP10, TSPAN10, HTR6, BOLA3, CNGA2, COX5A, DBNDD1, WASL, CRACD, KLK14, RPL29, MRPL44, RPS7, STX7, HTR3B, TSPAN14, PLEKHG1, MOBP, NGFR, MLIP, SHROOM4, PRMT2, LRRD1, MCRIP2, PRSS57, ESF1, ASIP, FDPS, VN1R4, NIFK, SLIRP, ADAMTS19, CXCL13, SOST, CLMN, NHLRC3, FBXO47, HSD3B2, NDUFB8, CHRD, MTNR1A, SLC19A3, CYP2A6, ARL5C, EDNRB, XKR9, TBX2, CATSPERT, ANTKMT, PMEL, TMEM278, HPS5, GDF15, UBFD1, MCAT, ATP6V0A4, FAM177B, DUSP6, C15orf62, TXNDC8, IMPDH2, C15orf61, TIFAB, GRAP2, TAB3, IHO1, IGSF3, GZMK, B3GNT7, GPNMB, ZNF157, DIP2B, EN2, NDST4, TSPAN7, PTTG2, ACE2, TNFRSF19, NCKAP5, ANKRD34C, ZNHIT1, HS3ST6, ZNF491, SHTN1, SEMA6D, TTC6, ASTN2, C14orf39, SLC22A10, RPL15, DMTN, SNRPE, FASTKD1, CDX2, NLRP11, SULT2A1, TMEM101, ABCA12, PLP1, FLRT1, DHRS11, OMA1, BACE2, YJEFN3, GAREM2, QPRT, ZNF878, TADA1, GPR137B, PAH, DBI, ACSM3, TAFA2, CHGB, OGDHL, IGF1R, TRIM9, CD207, RTN4RL2, TTR, ASXL2, NDUFB3, MUC5B, ENOX1, OR5M10, STK32A, FHL5, SPATA6L, KLK8, GPR55, CATSPERB, GAB2, CCDC110, LCP2, NME4, PPIAL4C, SLC35F1, BRS3, TASL, WFDC8, ERBB3, METTL9, LHX6, PHB1, TGFBR3, OR2AT4, MAP3K1, MBP, MPO, GAGE1, BTBD16, PLPPR1, COLGALT2, GNG4, GPR19, RIMKLA, WNT10B, L1TD1, CASP10, AGAP3, MGAM2, LRFN2, CDK5R1, ACVR2B, TMEM202, ATP6V1F, SLC25A31, C1QTNF3, AICDA, FGD4, OR5B21, BCL2A1, LRRIQ4, SLITRK2, LURAP1, INSL6, TEKT4, EBLN1, POTEH, MUC6, ARL10, SPRR2G, PRELP, CFAP20DC, ASCL3, POLE, TP73, RNF157, DEFB126, VAPB, MIOX, CRYL1, ETV5, KDR, ECHDC3, SMIM29, QDPR, FLVCR2, DIPK1C, LY6H, GAPDHS, BHLHE22, CYCS, TGM6, RPL35A, DIAPH2, PDYN, NANOS2, GPR155, RGS9BP, ALG3, ETNK1, PPM1L, CRYM, ADGRG3, DHDH, HOXD4, GRB7, GOLGA6L6, LCN9, CAPN13, DTX1, TAF11, GJB1, LYSET, DNAAF1, TTC39A, GPR143, CYFIP2, ENTREP1, PSD4, DTL, SLC6A16, FAM81B, DFFB, SLX9, LARGE2, KRIT1, LUZP4, PTCHD3, LZTS1, ARMCX5-GPRASP2, TYSND1, CD200, LRPAP1, DEFB131A, CDKL4, HS6ST2, CTNNBL1, FOXQ1, SDC3, ICOSLG, SYNPR, COL11A2, BCL2, PRSS16, BPHL, LNX2, LAMTOR2, COL19A1, KRTAP15-1, VSTM2B, MCF2L, MAPKBP1, AIRE, RPS17, RBP3, ABCA5, MRPS25, FCGR2A, SLC67A1, CYP4F12, FCRLA, TVP23A, GAL3ST2, CSF2RA, ANP32D, ZNF106, ERICH1, KMO, ENTHD1, CA8, PARD6G, GLRX2, CNTN1, LGALS3, NUDT4, ALDH5A1, SLC18A1, CRB1, ADARB2, PIM2, C16orf86, TMEM33, KRTAP23-1, GJA3, UQCRFS1, GPR75, NCBP2AS2, PRKCD, FAM9A, NDEL1, DUSP4, LDLRAD2, UQCRH, LONRF2, TMEM253, HAX1, ZNF749, OR5AC2, TEX15, KCNC1, SPRR2E, TMEM147, SLC22A7, MITF, LIM2, CAPS, TIMCC, PRKCE, RAB11FIP2, AKAP4, SYCN, ADAM29, ARMC9, GNPTG, RGS14, SAMD13, GAGE12D, THAP3, TRPM3, FAM167B, TFDP3, PTRHD1, WDR72, SIX3, DUSP23, ADRB3, LRRC4B, AP1S2, SYNPO2L, GP6, MAGEA6, RASGEF1C, ZNF692, TRAPPC2L, ZNF195, CST11, OARD1, ST8SIA3, HCAR1, TNFRSF14, DEFB134, YPEL2, TMEM272, KRTAP4-8, IL23R, CA6, PDE12, NARS2, PTPDC1, RPL37, CYC1, CLEC11A, RPL10L, RERGL, SGK1, TMEM117, SERPINF2, C1orf105, TKFC, SPIC, NHEJ1, SDR42E1, DYNC2LI1, PLA1A, CRHR1, MUC7, CPN1, FYB1, HTR2B, ATIC, TMEM229B, UQCRB, RPLP1, TFAP2A, ESX1, GPR139, PDSS1, LCA5L, SEMA3G, INSM1, SHOX, S100A1, ATP5MC3, SPATS2, LKAAEAR1, SGCD, STOX2, HOXA6, MCUR1, CSAG1, TSN, TH, COBL, GRM3, PCTP, SPANXN1, JPH1, STATH, CRIPT, TBC1D4, FASTKD2, ZMYM2, SSH2, CLDN20, AMIGO1, VSIG10L, KCND3, UGT8, ANKS1A, TFB2M, SLC39A4, METTL23, AUNIP, DTNB, DPH6, MSI1, RHOQ, GGCT, GRK4, SPEM2, DUSP10, KHDRBS2, NACA2, LGALSL, ALAS1, OR10X1, KRTAP4-11, MRPL57, ITPK1, CDHR4, CHD7, LRP2, SACK1A, SUPT7L, HOXA13, DAP3, USP54, IFT81, MCTP1, CRTAC1, S100A13, NLRP13, CBLN1, RENBP, MAP4K2, ALOXE3, DNAH14, ME2, FLT1, REG3A, COG2, ABHD6, GNPTAB, ATP5MGL, NDUFAF4, MAPT, NKX6-3, NKAIN1, PRXL2A, MOSMO, NME8, RAB29, RAB3C, HEY1, TGDS, QPCT, HOXB7, KLHL14, SYN2, SUSD2, NRDE2, BLM, FRG1, CD300LF, SLC23A3, C17orf58, CABLES1, GTF3A, MPPED2, NTN3, THEM4, TLR10, PRSS55, DUSP15, ACVR1C, LCN10, TMEM17, COL9A3, SEMA6A, PIGH, MS4A4E, ITIH2, CPB1, UTP14A, SLC28A3, CYP2U1, PABPC1L, CASQ2, IFI16, TRPV2, KCNJ10, ATP6V1C1, PLB1, CFAP298, CAPN3, CDH19, MAGEB2, RGS20, POLR1F, ZNF789, COA6, SNAP47, PTCH1, TYW2, ZMYND8, AHCYL2, APOD, EBP, ABCB10, CACUL1, BTC, EIF4ENIF1, GARIN3, ASGR1, MAF, KRTAP3-1, PIANP, RCBTB1, FN3K, SNCA, TRPV3, C1orf21, VCF1, GPR3, TBX22, LEF1, SLC25A4, SLC35G1, CEBPZOS, CST4, IL12RB2, DNAJC5B, NOTCH4, CFAP100, WWTR1, ITM2C, FTCD, SLC24A5, ARHGEF15, POLB, CYP19A1, TESK2, DRC5, UPK1A, MRPS18A, SCARB1, TEX264, SMPD3, PKNOX2, TRUB2, CSH1, DEFB125, PCSK2, SOX30, OR2L3, SLC9B1, PLEKHH2, MPV17, RAD51C, MIPEP, S100B, MEX3A, PSEN2, GSTP1, OR5D18, MYBPH, ACOT6, ASAH1, NR1I2, LONP2, KICS2, DHRS7C, CHRM3, PLXNB3, C9orf85, PANX2, B3GNT3, TMEM235, NOSTRIN, GARNL3, DNAAF4, PRR35, WFDC1, SNX30, DNASE2B, CD320, TAX1BP1, RASL11B, ENOX2, RHOJ, DCANP1, ACADM, GPR148, MRPL35, SNTN, SORD, CHCHD10, TYW3, ADAMTS17, MCCD1, RNASE8, FGFR3, KCNH6, IRF8, PLEKHH1, TRIM51, ISCA1, ZC3H8, TRAF3IP2, PNCK, POU2AF1, DHRS9, RXRG, DTHD1, NELL2, OR2A5, IL16, POTEA, TBC1D7, ANKRD20A1, CHKA, CDY2A, FOXF2, CFAP276, C3orf70, ITGAD, ST8SIA6, RAB24, KRTAP9-8, IGFL2, MAGEA3, DNPH1, GLP1R, DCT, PDE6A, FGF23, AVPR2, NTHL1, LINGO2, LCN12, GALR3, PECAM1, ZNF551, TCP11, RGS10, C11orf96, MRPL24, TRIM64C, CLEC18A, HHLA1, KNOP1, CCL17, LRPPRC, KIAA1549L, SLC9C1, ARHGAP5, PPM1J, ENAM, NR1H4, THAP5, PODXL2, IL17D, ARMS2, CSN1S1, MFSD12, LRP4, LYSMD2, OR4C12, SMO, RPL19, WIPI1, TEX19, OR51I2, CFAP74, LAMA1, BCHE, USP6NL, UBE2U, KRT33A, DHRS12, LDLRAD3, BTG3, ZP1, EIF3K, EMG1, OR9I1, RP1L1, SCNN1G, GARIN4, CARTPT, ABCG5, MAD2L1BP, FCGR2C, WFDC13, TCP11X2, H2AC25, CDH1, FUOM, CYSTM1, EMB, NSDHL, THOC7, IGSF11, MMRN1, PREP, PCSK6, OR5J2, COX6B2, PARS2, CHURC1, PIGR, TCN1, ZDHHC22, FAM86B2, NUP205, OOEP, SEC14L4, ZNF174, TRPV4, TSSK1B, AWAT2, IRF4, PLA2G2A, SPTBN1, FOLH1, HTR3A, CTSE, NR0B1, MREG, VGLL1, STXBP6, B4GALNT4, CPSF3, GCSH, MAPK8IP2, RSAD2, CCDC62, CITED1, LACTB2, CPOX, TRIM49B, NDUFAF5, SLC16A10, COX4I2, KCNH5, EMX2, DYNC2H1, TMTC2, RHOV, SPCS1, CCL28, AKAP1, PNMA5, NFE2L2, LPAR6, ZNF296, DHX37, CADM1, CLCN5, MRPL41, SDF2L1, PON1, ERVV-1, ETV4, GPR12, MED11, ANKRD18B, RPL31, LSG1, TRIM63, UBE2Q1, FZD3, TGFBRAP1, MS4A14, BCL9, GHRL, PITPNC1, TOM1L1, H1-8, MRLN, DUSP9, OPRL1, GPX2, HMG20B, ATP5MJ, AFG3L2, PRDM7, PRAME, CFAP52, VWA5B1, GDPD4, LRRC58, PROS1, EPM2A, IL17A, PRDM15, VSTM2L, KCNN2, SERPINB10, SOX13, MDGA2, MYH14, KCNJ4, NAA20, RNF144A, SLCO1C1, CEACAM1, HEY2, PYCARD, PRSS8, USP26, TUSC3, CTSW, OPN1MW, EPHA3, A2ML1, GRSF1, KIAA1210, SUOX, C14orf180, OR10T2, ITGA9, ATP5F1B, CD164L2, PCDH8, MTA3, SH2D1A, HPDL, SOX10, SLAIN1, MTFMT, GFRAL, SNU13, RBPMS2, LRRC18, ASB12, MYO10, SAMM50, NPL, ENOSF1, DNAH12, FOXB2, CLDN14, GFRA4, ZNF536, DNAJA4, ABCC2, PNMA6A, ACTR3B, ARHGEF11, TRIM2, FRMD4B, CDK5RAP1, ZMYM5, ISG20, TBX10, AATF, FOXD2, THPO, SPR, RPTOR, ERO1B, PSCA, RAMAC, AKAP14, OR8D1, PPARGC1B, OR10G7, RTN2, BATF2, KRT32, KCNQ3, COX17, RAB39B, PTPRZ1, UBXN8, GLMP, ZNF280B, INHBC, NINJ2, NT5M, GSTK1, SYNGR1, NR4A2, ART1, SLC4A1AP, ADA, BPY2B, DMP1, GPATCH4, RUNX3, TFPT, EGR3, UQCC6, SMPD2, XRCC6, CELSR2, MTF2, SMTNL2, DIO3, SMCO3, PRR21, UTP23, ADGRG1, SLC13A5, PRTG, TRIB2, MMP8, PIR, FAM151A, ODAD1, INPP5F, LGALS13, CKMT1A, LYST, SLC48A1, FBLL1, NUFIP1, OLIG2, ZBTB37, KRTAP21-1, STRADB, OR2B11, FUT6, SH2D6, CEL, FCGR2B, IMP3, OR2AG2, ARMCX5, SLC17A7, SLC25A47, CGREF1, TMEM163, CFL1, TSEN2, FAM149A, TOMM20, RPL36AL, EPRS1, SLC16A5, A4GNT, LENEP, GPSM3, NT5DC3, EOMES, MKNK1, CA14, PITPNB, MRPS5, TRIM33, FAM186A, HOXD13, TAS1R3, NDUFAF7, FGFBP2, TSPAN17, RAB9B, CCDC160, SLC25A41, C1QC, ATP10A, SPATS1, PFKFB1, RAB15, ITGB7, TTC36, MTDH, PIP4P2, CCKBR, PTCHD4, PAFAH2, ATP5PF, ALG6, GCNT7, ST3GAL4, CIBAR2, DPYS, TANC1, TRIB1, PRR5, KIF3C, C2CD4B, HPSE2, H2AC6, C8G, FAM217B, MIMS1, FETUB, SIRT5, RHPN2, HSPA6, ABCB5, TATDN3, FARP2, PSMB4, CLDN8, APOBEC3H, TAF4B, CRHR2, RNF225, KL, ATF7IP2, ATOX1, PTX4, PZP, RPL10A, FOXD4L6, KRT27, OR51B2, PRPSAP2, KLF14, PLA2G6, NRROS, GIPC3, RRP15, SRCIN1, SKIC8, AIPL1, CELF2, TMEM210, GPRC5B, ZC3HC1, NCK2, KRTAP5-11, RCVRN, EPOP, GON7, CCDC141, PARP1, C1orf167, PAG1, TTBK1, PKD1L1, ATP6V1G1, ACP6, MAGEA2, HBB, UBAP1L, RMDN1, CIROZ, SLC25A19, PAGE2, GPHN, LRRC8B, MTMR6, TMEM120A, ACSBG2, DHRS13, RPL7, SNX31, PRR5-ARHGAP8, BDH1, CLYBL, TREML1, DCAF12L2, KRT25, SNX10, CFD, HSPBAP1, NEFL, HMCN1, CMTM7, MDH2, CNNM1, CDIN1, DUT, TARBP1, COBLL1, PPIP5K2, STXBP5L, ARK2C, LENG9, KLHL41, LAG3, IL11RA, SLAMF9, ZNF648, ABCG4, GNMT, GDPD1, CTH, GABRR3, ROPN1B, EIF3H, GPR174, UQCRHL, ANKRD44, RGS12, SGK3, MRM1, C10orf90, SPRR2A, VPS36, AMER3, POTED, SLCO1A2, PCDH7, GALNT9, HNRNPCL3, TMEM98, HS1BP3, CPNE5, CLEC19A, NCF1, DISP1, ERVV-2, RETSAT, KCNJ13, ELOVL2, PRKAR2B, FABP7, UQCR10, CFAP141, SLC7A9, SNRPB2, NOPCHAP1, CHRNA3, PCSK4, ALDH3A1, GPC3, DPP6, MYO1D, UBL3, SELENOO, NEK5, SNRNP35, KREMEN1, GRM6, PTPN18, ADCY1, SLC46A1, TSPAN33, HAO1, IGBP1, NAA11, SCLY, PNPLA4, RNF43, RPS18, CYP27A1, STRA8, XYLB, ANKRD31, CNTF, ST3GAL5, PSMD14, NCALD, OSBPL2, TIMM9, NUDT8, DCPS, ALOX15B, TPRX1, MYL2, GYPA, TAS2R42, RNF19B, BMP8A, CTTNBP2, DPH3, DIPK1B, MLNR, CEACAM5, INHA, FBXL13, FRMD8, ZNF579, TMEM230, ATP1B3, MIS18A, PPP1R14C, TEFM, ASTE1, IGSF8, EFR3B, CCDC179, RBM11, MAFF, BCS1L, KCNG4, UNC79, LHX5, PLA2G12A, KRTAP9-3, INSYN2A, ST6GAL1, BTBD3, C11orf91, ENTR1, MAGEA1, POU1F1, LRRC31, FAM117A, EML5, FBXO7, ECE2, AHSG, ZFYVE27, RNASE1, MRGPRX4, NHSL1, DUSP21, RRP8, ACADSB, MLANA, ASRGL1, MCOLN2, MRPS30, RAMP3, VGF, SLC22A2, ATXN3L, FAHD1, LMX1B, TBX18, NDUFAB1, EYA4, POLR2M, RPUSD3, LYAR, MOB3B, CIAO2A, KCNAB1, NMUR1, MGAT4A, MSANTD1, SULT6B1, FZD9, ACSL3, LTB, RPL21, ZNF280A, OR4F5, CLEC12B, SCN4A, PUM3, KRTAP6-3, UTS2, CPA6, MS4A7, OSGIN1, ADAM23, CWC25, MERTK, PHLPP1, RNF125, PSPC1, BEST1, CTSH, MGAT3, SDR16C5, OR2L5, HBE1, MPZ, TMEM238, KNCN, MARCKSL1, KRTAP20-2, NR2E1, ALX1, KRTAP10-6, DDX28, NOX1, GCFC2, C18orf63, TYR, LPCAT2, ITLN2, PIK3R6, OR2J2, DESI1, GOLGA6L22, WDR35, ABHD14A-ACY1, DCST1, KLHL30, RXYLT1, B4GALNT3, CACNA1H, MS4A2, SLC6A15, OR6C68, TSGA10, BAMBI, STX3, STOX1, MRPL12, SDHAF3, ZNF706, DLX6, CFAP107, TBATA, SPRY2, AMDHD2, TM4SF18, CRISPLD1, MOAP1, CNNM2, WNT3A, OR4F15, MCM10, HSPE1, PEX1, MLPH, GPR158, PRR30, SPMIP4, SLC1A4, ARRDC5, TMCC2, DAAM2, XK, LRRN4, AMELX, BRD10, RRAGD, NEURL2, ATP10B, PPM1N, HPS4, MYO5A, SYN1, USP44, APOH, DMAC2L, IFNL2, UGT2B7, LAMTOR4, TSHR, FAM222A, UBXN2A, SLC24A1, P2RX1, UBL7, ARSG, CMTM5, RAVER2, C1orf210, TXN2, STK10, AKAP6, OR6X1, A2M, OR13C5, ERVMER34-1, COX7B, GABRB3, VPS37D, RAB3A, WDR12, AOC3, P2RY14, HSF5, BFSP1, POLR2H, LCE3B, ZNF704, OR6C65, SPINT4, IQANK1, RAB38, SLC27A3, POM121L12, AQP5, CERT1, PABPC3, ITIH6, OFD1, HNRNPCL4, GYPC, MINDY1, SMPX, MTERF3, PWP1, FCN1, JAML, POLR1C, RHBDL1, TOMM7, CHST10, CD93, FAM43B, OR51I1, OR13G1, UTP18, CADM4, OR13A1, BMP8B, NDUFS3, H2AB2, FAM184B, MTIF3, TMC4, BPIFB3, TEDDM1, CMTM8, STAT5A, RNF183, TSHZ1, SPP1, CEP15, AKAP19, PDCD2L, UPP2, CEBPZ

Column: 12967_2024_5040_MOESM2_ESM.xlsx-Table_S5-Cluster_3
Genes (1542): MSLN, FNDC11, C8orf74, THEMIS, ZNF366, SLC22A5, UBXN4, DIO1, BHMT, VAMP2, OPRM1, SSTR1, TDRD12, LCE1C, CAMK2B, GLI2, CRP, SNCG, SRRM2, GKN1, ERG, HIVEP3, LRRC32, CT83, LHX8, LHB, LRRC37B, ARHGAP32, TTC24, FPR1, KY, ESRRB, ARMC3, VSIG8, ABCB1, ZAR1L, MAGEB10, MCHR2, SOD3, ANKEF1, FOXS1, SPOCK3, TMEM217, TUBB1, CD300C, IGFBP2, FAM170B, BPY2C, SNORC, KCNC2, BRINP3, CYP3A4, ATP4B, TXNDC2, STX1B, LCN8, RIC8B, GTSF1L, MTRFR, EMP2, CTRB1, KLB, TMEM198, ZP4, FAM151B, CBLN4, WNT8A, IGFL3, PTPN6, KIAA0825, NRG2, C2orf78, CLEC4A, OR1I1, BRD4, MANBAL, IQCN, PRH1, GMFG, TNFRSF18, NDP, FAM107A, REM2, ZNF302, TRPV5, DOK3, EDA, TAOK2, ARL5B, KIF5A, PLP2, KBTBD12, EIF2B3, RAET1G, GLRX, FOXP3, C10orf67, CEACAM4, OR1S1, TAS2R41, ZBTB22, KLHL25, PRR4, IHH, MT4, TPSD1, COPS3, DLG4, ZNF154, GABBR2, GSTA5, GJB4, H2BW2, RUNX2, ENTPD2, VSX2, OR2M3, MMP28, ZBED3, IKZF4, ALOX5, TRIM67, ARMC7, MMD, PPP6C, PLAC8L1, GPR101, COL26A1, NID1, PLK5, PROK2, CBY3, NOXRED1, DRD1, CARF, SP140, NXNL2, TRIM29, CMTM1, RASSF10, TRAF1, ACY3, PTPRCAP, ERGIC2, SIRT1, AFP, PRUNE2, CRX, MMP27, GPX6, CDCA7L, R3HDM2, VSTM1, DND1, HUS1B, PLA2G4F, GPN3, PIAS2, CFAP206, VIP, DCAF12L1, LDHAL6A, EPHA7, CUX2, KRT78, MRTO4, SLC35G2, DRD5, HYAL3, ALLC, CACNB3, NOTCH3, WSCD2, COX7A1, REG1B, CITED4, NKX1-1, PCBP3, PGC, CRYBA2, CPSF7, DCAKD, KCNB1, OR10J5, PHF10, CA3, ZBTB42, UBE3B, DCPH1, FAM110B, ASTN1, VTA1, NRARP, PLA2G12B, ICA1L, UBTFL1, FAM124A, SPMIP6, IGFN1, MLN, LHX2, OR1L6, TMEM216, SPI1, S100A7, MEOX2, TMEM219, LRRC46, ARL9, OSM, LRP3, CSH2, LGR6, PGR, ZNF569, AQP3, SLC16A14, RHBDL2, CDRT15, RTP1, SAXO2, SHFL, SULT1B1, ABAT, KLRG1, UNC13C, RPL3L, HK3, MICAL2, ATP6V1G3, PTGDR, PTPRU, GJC2, DUX3, PRR23D2, DAZAP1, LRRC73, WASF2, PI16, NDUFAF1, ABO, PTMS, FCRLB, UNC13D, MISP, KRTAP21-3, OR2W3, HPCAL4, AANAT, ASIC4, ZWILCH, FFAR2, HSFX1, DNAJB8, MACO1, CREB5, PSPN, RSPO1, UGT2B4, FMO1, RGCC, HAVCR2, ISLR, NYNRIN, CLDN1, GSC, SMTNL1, CAP1, USP20, SPG7, FREM3, PPP6R1, VHLL, PRTN3, TAS2R10, NUPR1, MYLK3, SPMIP2, TM4SF4, KRT26, MEAF6, ZNF836, LY6G5C, TMEM232, PAOX, ITGA2B, SCGB1D4, BPIFA2, HEPN1, THEM5, PRSS27, ADCY8, GLDN, SIRPB2, CD3E, SPP2, DCHS1, TAGLN3, ANXA8, CIB1, SERPINA6, EXO5, LGALS9, RFFL, DNAH6, ZNF260, PRR36, TMEM116, SLC39A5, MYLK2, ZMYND15, BBS4, TSSK4, TGIF1, HDIP1, SNAP91, RUSC1, ZNF442, CEACAM19, IFNA2, FOLR1, ANKRD30BL, OR13F1, PDSS2, PPFIA3, OR4D9, IL5, MLXIPL, GRID2IP, C2CD4A, KRT2, C5orf15, LMOD1, HTRA4, KCNMB1, PPP1R3F, KLHL1, RPH3A, CBX2, WNT1, SAXO4, CLEC4C, PDCD2, ONECUT3, LILRA4, AKNAD1, IRF5, CLEC18C, ADPRHL1, DMRTC2, SLC29A3, ZFP1, PACRG, NLRP12, COL4A6, GALC, DOK7, REV1, ZNF48, ARL11, FOXJ2, DIRAS1, GPR162, ZNF853, ZNF784, TSNAXIP1, NACC1, SCN7A, LRRC38, BLTP3B, CYP2W1, CCL5, CNTNAP2, CRYGB, TMEM39B, CLEC17A, MEIOSIN, CYP46A1, E2F2, ZSCAN5B, ZNF524, SPDYE16, ENTPD3, FOXA3, TLR5, IPCEF1, ZNF783, ZNF630, COL4A4, ISG15, PTGIS, CD34, TNNT3, CRADD, CDRT15L2, MRTFA, UNC45B, DNM2, FSIP1, METTL21C, RAPGEFL1, MANSC4, CLDN19, COL13A1, ZNF771, MMP26, MCTP2, NIM1K, PRL, PROC, SNX19, GRM8, OR11H7, CAVIN4, LUZP1, NPPB, APBB3, NKX2-5, FZD10, KRT5, USH1C, KRTAP5-7, EPS8L1, EXD1, FRS3, CLCNKA, GPR142, ANAPC15, CLEC14A, TMEM222, YWHAQ, ZCCHC12, DSC3, PHF21A, DNAAF6, GLYATL2, ZNF439, PLXNA4, CTNNBIP1, VN1R3, NECAB2, TMOD4, ADAM30, CRYBB2, FAM3D, CTRL, BNIP3L, DMRT3, MIA2, ITGB1BP2, NCKIPSD, LCE4A, ACOT11, PDIA2, ADRA1D, SEZ6L, PIWIL4, ZNF488, FRMD7, DGKQ, GUCY2D, UTY, RERE, OSR1, S100Z, SLC5A2, ARMC12, CYP4Z1, LSM12, PLGLB2, NPM2, IRF7, MAJIN, KHDC1L, ARHGAP40, PARP10, NTNG2, GPATCH3, A1CF, KHDC1, GLI1, ZNF696, MPHOSPH6, GRM4, ETV6, APOM, SCT, CLSTN3, SYT13, ZNF544, PTPRQ, FGF18, BOD1L2, PDX1, GBA2, ACKR2, PYDC2, SAXO1, AKNA, GABARAP, TBP, ZNF16, ZBTB8A, GML, UBE2A, GRAMD1B, OR1Q1, HOXB1, IFIT1B, CCR9, ZKSCAN4, COLQ, DOP1A, LGALS9B, SYT8, DNAI1, IQSEC3, ZNF787, WEE1, TMCO2, PEX39, NFATC3, ADAM21, SOWAHA, ATG16L2, PLPP7, CPAMD8, KRTAP1-1, CTXN2, OR13J1, GLUL, DOC2B, STOML3, FMO3, PTPRC, ZNF487, ADGRF3, KANK3, COL24A1, SEC16A, EMC1, WDFY4, GREM2, YJU2, FBXW10B, APOL5, EMSY, ITLN1, RNF112, CLCNKB, NYX, CD14, LATS1, TTLL3, ASMT, PDHA2, TERB2, MALRD1, ZAR1, NHLH1, SAMD10, HLA-G, PGA5, PLA2R1, C1orf198, GJD3, KRTAP26-1, CA5A, C19orf25, TCAP, PAQR6, PWWP2A, IZUMO1, FCAMR, S1PR5, PYY, ZNF700, CAPSL, KCNE3, UCN3, DOK6, NOD2, ZC3H18, CASR, NOG, MAVS, SOWAHD, TNF, LRTOMT, ZBP1, C1QL2, MB, GPT, CNTN5, SLC6A12, TMEM11, PHLDB3, HTRA3, SH3BGR, KRTAP3-2, SZRD1, MYO1G, STARD8, CABP4, MFNG, KRTAP5-1, NKX2-6, ILDR2, TCEAL9, TMEM200B, SLC22A1, DEFB128, GSDMB, CCDC78, CDH15, WDTC1, RNF44, NEXMIF, OAF, FOLR3, ARPC5, TBC1D10C, ANGPTL2, CYP3A5, APOBEC1, APOBEC4, CCDC175, PRKACG, TFAP2E, AQP12B, OR2B2, HTR3C, COL11A1, CILP2, DDA1, CCL25, ANKMY2, PKIB, ZNF597, THSD7A, CALCRL, GFAP, TECTA, MEP1A, DEGS2, TMEM178B, AGAP5, C2, DRP2, TMEM106C, MTCL1, FBXO41, CRYAA, OR52H1, SLC32A1, SUSD6, MUC3A, GAS2L2, CALHM6, CBY2, OR5K3, ARHGAP9, CCL24, FXYD7, ATP6V1G2, RAD9B, CFHR2, HAPLN2, INSRR, MAEA, STX12, ANKRD55, MAPK8IP1, TEK, HSPB7, CD177, CHN2, SEMA4A, LRRC75B, PMAIP1, NRXN1, ATMIN, TMEM61, ATP2B2, ADTRP, CYP11B2, EXOSC6, SP2, ODF1, AGER, OR51D1, ACTN3, CCDC9B, PSD, CD8A, DNAJC15, CDC42BPG, NAT2, ZNF22, LGALS16, C11orf87, KRT76, SPACA4, DGLUCY, ARHGEF37, SLC16A11, CHTF18, MYO5C, CA4, MYCL, TSSC4, SACK1F, PYGO2, CYP26B1, WDR62, C2CD2L, INPP5J, KLHL32, IFNA8, RGS11, CRTC1, CRH, PSMF1, GATM, PDGFB, GPBAR1, PDCD1, OR1J4, TMEM72, OR5D13, DCDC2B, CAPN5, SMIM22, RIMBP3, CDH22, SLC1A2, CDH24, GPRIN1, NEBL, SFMBT2, WDR6, FBXW12, KRT20, ZXDB, INSL5, KRT33B, SMCO2, ZNF414, LRRC56, ASNSD1, SLITRK1, B4GALNT2, ASB8, OR4D1, AGMAT, PODXL, MAP6, CFP, SCRT2, CCDC180, NANOS3, CNMD, TLR4, SPANXN2, TMEM31, GTPBP3, PPCDC, ISCA2, PPL, POU2F3, ACP7, ABHD16B, IL40, TIMM29, LILRA5, NOL3, TMEM213, ACAP3, TMEM71, KLF2, MDK, PCDH20, KPNA7, ORM2, MORN3, PATL2, SENP6, SNCB, CALML3, ANO3, NFKBIL1, SPATA31A3, RABEP2, BEAN1, PRB1, EIF3F, MSMP, KRTAP1-3, CACNA1B, SGF29, SPACA5, KASH5, IRF2BPL, AQP1, CREBBP, TCL1A, SMCO4, KCNJ14, PTPRR, EVA1B, LYZL6, HPN, RNF39, DEFB129, SEMA6C, XKRX, TIPE3, CDO1, UNC5A, DDI1, PRG3, PPDPFL, SLC38A3, TAAR1, SCRT1, P2RX3, HDAC10, TAL2, HES5, LRP1B, OR2F2, GCHFR, NUTM2A, SPACA5B, CYSLTR1, TNFRSF8, SPATA1, GH2, TMEM179, HS6ST1, FER1L5, UBA7, ANHX, PSORS1C2, TSPY3, SIRPG, OR10J4, FOXE1, HIGD2B, NCMAP, GPR27, EXOC7, LRRC4C, RHBG, NPTX2, SCARF1, TMEM81, TRIML1, ZBTB8B, OPALIN, KCNT1, CAMTA2, IFNA10, C2CD2, MUC13, OR1D5, TEKTL1, PPBP, FAM163A, CX3CR1, PPP1R14A, TAS1R2, MAGEC3, SLC51B, CCDC87, GLS2, NLRP6, FOXF1, TIMP4, PRRT1, FAM13A, DAZL, C8A, OR4K14, AASDHPPT, ZNF189, TLE3, CCDC38, ETFDH, ZNF592, SYT2, ULBP3, AADAC, SLC35G3, CRYGC, EFCAB9, TMEM52B, OR12D2, SENP1, MACROH2A1, SLC22A31, SYT3, ERVH48-1, HAND2, SSX3, RIBC1, GLIPR1L1, DPP10, CIMIP1, ANKRD33, KCNA7, TEKTIP1, C2orf15, SELP, CSTL1, CLEC4G, FAM25A, PLEKHA7, OR10G4, AMZ1, ZFP37, GPRASP3, IFT20, SUSD3, OR9Q1, SH3GL3, ETV3L, TRIM61, OR51G1, CYP8B1, MAP3K10, NOL4, PIK3AP1, CD40LG, ASAH2, ZC3H12D, SETD1A, OR13C2, AKR1C8, KLRC1, NLRP3, ZNF705D, PRICKLE3, GPA33, TMEM50A, ATAT1, KRTAP10-2, HSPB9, BMP15, TRIM58, ZNF467, KIF7, TMEM196, OR4Q3, SYCE1L, SIX6, OVCH2, MAGEA8, SLC9B2, ZNF229, TNFSF11, PENK, CELA1, PTGES, ANXA3, PCARE, C22orf42, TRIM74, YAF2, E4F1, STAC3, FPR2, SPRR2F, WSCD1, BTNL9, ANKDD1A, RBM44, TECPR1, TINAG, PSMD10, AJM1, HEXD, CDY1, FSCN3, SCGB2B2, CDK5R2, COL9A2, CCR7, OR6C6, OR52N5, RAB40AL, CHST5, NAALADL1, ADAM33, DISP3, CETN2, FAM241B, TAB2, ACSM2B, TECPR2, KLC3, C1orf87, LYSMD1, CAMK1D, P2RY10, PPP1R12C, PLG, MLH3, IL18BP, IFI27L2, CCDC188, RIT2, MARF1, DCP1B, CLIC4, HS3ST1, CRISPLD2, WNT2, TULP3, SLC35G4, COL22A1, HTR1B, TFF1, GGTLC2, ACSM2A, CCL7, ALX3, SPATA31D1, TMEM212, KCNB2, KRTAP6-1, FATE1, ACVRL1, LTK, FNDC1, H1-7, CD1D, NFAM1, TRIL, NRSN1, PPP1R36, ZNF764, PTPN7, PGAM1, PPP3R2, IL9R, INCA1, LAIR2, C11orf42, UBE2NL, OR6C74, TCHHL1, THBD, CELA3B, CR1L, PPP1R3C, RET, CIDEA, CARMIL3, TEX26, FCN2, OR6N2, ALKBH4, SLC9A5, SLC30A8, OR10C1, MAP7D1, SEL1L2, DGKE, AHSP, SMIM21, ARSF, COL21A1, NXNL1, CACNA1I, CHADL, BECN2, MINK1, LCE5A, PLEKHH3, EGF, CD1A, VENTX, ASB17, TENT4A, COLEC11, SOX18, PRDM10, TNFSF12-TNFSF13, SLC38A7, DUOX1, RASL10B, TMEM26, CDSN, SPHKAP, MBD3L5, KRTAP5-6, ATAD3C, ANKRD24, ST8SIA2, CD200R1L, ARID1A, GALNT17, TMEM35A, KRT16, AGAP6, CD244, BRICD5, GBP7, DNAH3, ZNHIT3, ASAH2B, ARAP2, KCTD8, ANAPC13, SPATA31A1, AGAP4, IFNA14, RASAL3, WHR1, DNAH1, FCRL6, STH, LMTK1, CCDC125, OSBP2, LRRC25, PSKH2, ACAP1, DLEC1, HOXC11, SHOC1, GALNT15, CILP, OPLAH, RND2, DOCK2, RBMXL3, POM121L2, COL1A1, C11orf65, CLDN7, TICAM1, PIF1, AIFM2, SMIM18, GNA14, TSPAN32, SHROOM1, FAM131B, TBC1D24, CDK11B, OR52N4, PLA2G3, DUX1, MFAP2, SERF2, GJD4, ACSL5, PHOX2B, NUTM2D, CWH43, NECAP1, ACER1, ECSCR, ATXN7, HAUS5, AMBP, MPP1, MLLT11, CYP2E1, PRSS41, MYMK, IDS, CFAP73, DNAJC8, CES5A, GSX2, PABPC1L2B, ATP8B4, SPACDR, STAC2, XCL1, ZNF837, MAFG, SEBOX, CSDC2, CXCR5, CD4, ZNF292, SOX21, FKBP6, SLC46A3, PLAAT3, IL34, WIZ, PGPEP1L, SS18, KRT85, SLC13A2, PCSK1, LIN28B, KLRC3, WDR83OS, GOLGA6A, ISOC1, ENO4, IL3RA, CELF3, RIIAD1, CACNG1, C1orf216, PKDREJ, SELENOM, ZNF496, COL23A1, NKX2-2, NUTM2B, RNF223, OLFML1, GOLGA6D, LCN15, EBF2, PSME3, FGFR2, PABPC4L, IL38, MGAT5B, AADACL3, CGB1, CCRL2, AMPD1, PPP1R16B, SERGEF, GRHL3, LAMP5, KRT4, KLK13, PDC, RABAC1, FLYWCH1, KRTAP5-9, AQP7, BRDT, NAA60, TTLL9, FBN2, RGS13, B3GALT4, TNFSF13, SULT1E1, HIC1, SLC4A8, PAK5, WDR38, ZNF763, UMOD, KRTAP22-1, SEC14L5, SPTSSB, CLPSL2, GPRC5C, PSMB9, QRICH2, BEGAIN, CHRM5, ACSM4, CDH17, PRDM6, ARL1, LGALS7B, IMPG1, PRRT2, TIE1, PAX7, SIGLEC16, NYAP1, ENHO, ST18, KLRC2, TEAD1, SCAND3, C11orf86, ASB16, PRRC1, MROH5, PTPN5, MFSD6, VAMP1, HTR2A, CHAD, MXD3, INF2, RNF32, GATA5, RNF212B, YIPF2, ACCSL, PRM3, NATD1, UBLCP1, MT3, ALB, SNCAIP, LRATD1, FFAR4, NLRP5, FOXD4L3, GABRA6, CFHR3, MRGPRF, SBK1, TRIM66, FEV, METTL24, GGTLC1, NHSL2, RTL5, RORC, LCA5, LEFTY2, MAB21L2, KANSL1, ZNF34, PDE6D, SPINK14, FGB, FUT5, MET, EXOC3L1, MAGEB17, SLC28A1, DTX3, ZNF875, PAX1, UGT2B17, CLPSL1, KIF4B, CDH20, OR52W1, PDE4A, TSPOAP1, TRIM73, TXLNB, CCDC57, CLC, SDR9C7, MYH11, KRT40, KIFC3, PF4V1, ICAM5, EGFL6, MATCAP1, RIOK2, HCK, OR2V2, NOTO, PRDM5, HPR, TBC1D3K, OPRD1, COMP, PDE4C, MAGEE2, LCE3E, MIGA2, PCP4L1, SF3B2, LINGO4, ABHD5, MAP3K7, EPHB1, RTP5, GCKR, PPM1M, MAPRE2, OR6C70, LOC102724197, PITHD1, FOXI2, ARSI, CETP, TCF7, TBL1Y, GBP1, SERINC4, SKIDA1, FIMP1, CCDC22, KIAA1671, KRTAP6-2, COMMD10, LGALS2, NCF2, CST9L, B3GNT9, SAPCD2, JUP, CREB3L2, ZNF41, CABP5, NPAS4, CHAT, CNR1, PATE1, PTAFR, TMPRSS9, FCGRT, LHFPL5, PWWP3B, SPIN3, OR52B6, ZBED1, OR5H2, TNFRSF25, OAZ1, PGAP4, RNLS, IL27, STUM, CYP4F2, PLAC9, ADH4, TRPV6, CCDC102B, MTHFD2L, CARHSP1, TNRC18, SSTR3, FGFRL1, PGBDF, RBP1, SSBP3, MRAP, NLRC3, KRT83, LRRN3, TNFSF8, ARID3A, OR51E1, SCGB2A2, CRYGN, CFAP45, HMGN4, MROH6, RPS4Y2, STYK1, CMKLR1, SPATA31H1, NR1H3, SPAAR, PRH2, EIF2AK3, KLHL26, GABRA1, CACNG6, DKK2, HMX2, MFSD2A, OR1S2, GPR146, TMEM114, C12orf42, FEZF2, MFSD11, BIK, MSMB, DACT2, IRX4, FGG, EPS8L2, C14orf93, KRT6A, TONSL, GNB3, PXT1, WDR97, CIMIP5, NPS, MT-ND6, CALY, SLC5A8, CCND2, GARIN5A, PRKN, EPO, KLF7, C6orf141, CCN5, CYP11A1, GBP2, GLYATL3, B3GALT5, NHERF4, EFS, CLPS, SLC45A3, CNP, PRR18, NCR2, BCAM, TRIM72, NKX2-4, EPHB6, CCER1, LPA, OR6K6, ZNF629, ARHGAP4, ATP2B3, STK38L, LHCGR, LYPD4, CAMK2G, DLL3, ATP2C2, TMSB15B, CACNG5, ALKAL1, CRISP1, WDR87, OR2J3, COMMD9, FGF1, TTC31, ZNF395, CCDC116, COL10A1, AKR1C4, ZC3H10, OTUD1, NOS1AP, ADGB, SHCBP1L, RGMA, TMPRSS6, SLC26A1, SPATA31G1, CHST7, MFSD2B, VMAC
